Paper: PMC12772133
Source: Rummagene, which extracts columns of genes from supplementary tables. Genes are given as human symbols even where the study used another organism, and not in the table's order.

Column: biolopen-14-062281.nxml-Table_2-Gene_ID; biolopen-14-062281.nxml-Table_2-Gene_symbol; biolopen-14-062281.nxml-Table_3-Unnamed_1
Genes (5): CLEC12A, ABCC5, INPP4B, ALDOB, MAML2
